Paper: PMC11155183
Gene lists read by software from the paper's tables and supplementary files (Rummagene). Names were converted to human gene symbols, whatever the organism studied; row order is not kept.

Column: 13046_2024_3082_MOESM2_ESM.xlsx-Table_S1-Table_S1_Correlation_analysis_results_of_Tetraspanins_in_TCGA; 13046_2024_3082_MOESM2_ESM.xlsx-Table_S2-Table_S2_Correlation_analysis_results_of_Tetraspanins_in_ICGC; 13046_2024_3082_MOESM2_ESM.xlsx-Table_S4-Table_S4_Correlation_analysis_results_of_Tetraspanins_in_DepMap
Genes (33): CD151 CD37 CD53 CD63 CD81 CD82 CD9 PRPH2 ROM1 TSPAN1 TSPAN10 TSPAN11 TSPAN12 TSPAN13 TSPAN14 TSPAN15 TSPAN16 TSPAN17 TSPAN18 TSPAN19 TSPAN2 TSPAN3 TSPAN31 TSPAN32 TSPAN33 TSPAN4 TSPAN5 TSPAN6 TSPAN7 TSPAN8 TSPAN9 UPK1A UPK1B

Column: 13046_2024_3082_MOESM2_ESM.xlsx-Table_S3-Table_S3_Correlation_analysis_results_of_Tetraspanins_in_GSE1898
Genes (28): CD151 CD37 CD53 CD63 CD81 CD82 CD9 ROM1 TSPAN1 TSPAN10 TSPAN12 TSPAN13 TSPAN14 TSPAN15 TSPAN17 TSPAN18 TSPAN2 TSPAN3 TSPAN31 TSPAN32 TSPAN33 TSPAN4 TSPAN5 TSPAN6 TSPAN8 TSPAN9 UPK1A UPK1B
